Paper: PMC3575274
Gene lists read by software from the paper's tables and supplementary files (Rummagene). Names were converted to human gene symbols, whatever the organism studied; row order is not kept.

Column: 1471-2156-13-105.nxml--Unnamed_5
Caption: we constructed a genetic map with 297 SSR markers for the SJ DH population [**1**]  Number of e-PCR amplicons and corresponding homologous colinear loci in B. rapa (A genome) and B. oleracea (C genome) for B. napus linkage groupsChrC1C2C3C6C4C5C7C8C9
Genes (7): C2, C3, C4A, C5, C6, C7, C9
